Source: Rummagene, which extracts columns of genes from supplementary tables. Genes are given as human symbols even where the study used another organism, and not in the table's order.

Genes (6): PLEKHA1, TOMM40, NDUFAF6, TP53INP1, BTBD16, NECTIN2
Column: v1.xml-Table_3-Gene

Paper: PMC6693589
